Paper: PMC9562222
Source: Rummagene, which extracts columns of genes from supplementary tables. Genes are given as human symbols even where the study used another organism, and not in the table's order.

Column: 41396_2022_1294_MOESM1_ESM.docx-1-Gene_Name
Caption: experimental period, until reaching 90% of concentrate (DM basis) in period 3 (Supplemental Table **S1**)  Supplementary materials
Genes (5): MCTS1 SLC9A3 GAPDH SLC9A1 HMGCL
